Paper: PMC12533367
Source: Rummagene, which extracts columns of genes from supplementary tables. Genes are given as human symbols even where the study used another organism, and not in the table's order.

Column: ADVS-12-e07676-s001.xlsx-Table_S1-Unnamed_1
Genes (137): KIF2C SEZ6L2 KIF23 KBTBD11 ZWINT CXCL14 SQSTM1 KIF20A FOSB NT5DC2 PEG10 SOX4 NGFR AFP ROBO1 NHSL3 ADM2 ANLN SPON2 UBE2C PTTG1 SOX9 UBE2T AKR1B15 NQO1 CKB TEAD2 DNASE1L3 FEN1 REG3A FAT1 CFP XAGE1B CRHBP ASRGL1 CKS2 FBLN1 HILPDA KNSTRN UCK2 AKR1B10 PIK3R1 PRC1 GINS2 ESPL1 INAVA TPX2 UBD CT47B1 GCNT3 TRNP1 GSDME ACSL4 AP1M2 ADRA1A CT47A4 TCF19 NPY1R DSN1 PRSS1 RNASEH2A TRIM31 SPAG5 STMN1 PDK4 KPNA2 GMNN RFC4 CDC25A DLG5 MUC13 AURKA LCN2 PLK1 FOS DUSP1 SLC50A1 SACK1D CETP DBN1 GPC3 CPED1 SYNE1 LIFR CTSO EZH2 TUFT1 E2F1 CCNB2 SOX5 CDC20 CEMIP2 MAGED4B RIPOR3 MYBL2 PLA2G1B CGREF1 TYMS PPFIBP1 S100P TRIM16 C7 EDNRB SFN FOXM1 SPINK1 CXCL12 EXO1 CAPG NELFE SLC25A44 NME1 TGM3 SULT1C2 SMOX TACC2 SSX5 DUSP9 ASPA ASPH ABCA8 CXCL2 GPATCH4 LAPTM4B MCM8 MCM3 LYVE1 PTH1R SMYD3 SPHK1 SCGN TP53I3 IGF1 P4HA2 NUSAP1 PSRC1 MCM4

Column: ADVS-12-e07676-s001.xlsx-Table_S5-Unnamed_3
Genes (55): RUVBL1 PTBP2 PUF60 EIF4A3 U2AF2 RPL4 IGF2BP1 FUBP3 LMNB1 LOC102724594 YBX3 MACROH2A1 GNL3 RALY TIA1 BRIX1 HNRNPLL H2AC6 PTBP1 RUVBL2 G3BP1 TARDBP ABLIM1 TRIM29 YBX1 HSPA8 HDLBP RPL3 HSPA1B LRRFIP2 IGF2BP2 CAPZA2 ALPP NPM1 RPL10 TIAL1 PCBP2 DDX21 KHSRP SF1 PPP1CA PTBP3 PRPF19 KIAA1671 MAP7 RTCB G3BP2 FUS KRT85 HNRNPD KRT6C IGF2BP3 FUBP1 PPP1CB ATAD3A

Column: ADVS-12-e07676-s001.xlsx-Table_S6-Unnamed_1
Genes (66): RPL27A TMEM59 PCSK5 MPZL1 COX6C LTB4R2 ERF RUFY1 C11orf68 DAZAP2 RBM34 WDR43 TIPIN CTNNBIP1 SNRPG PFDN4 RPL15 CD63 TPGS2 PHB1 ARMC1 MRFAP1 PIGBOS1 TIMM17A IFI35 HMGB3 SF3B4 FAHD1 C1orf56 MIS12 ATP5F1E CCAR2 C1QBP NHERF1 SET CANX TMEM139 IL6ST PSME2 SPON2 CHMP2A ACAP1 NFKB2 PLEC ANKRD18B PSMG1 TENM2 LMF2 TUBGCP2 EMC7 SDC1 DDX56 HRAS IFT74 DNASE2 BLM YWHAE TBC1D20 IRF2BP2 BLOC1S1 POLR2I ZBTB4 AAMP FTH1 RNF130 CDK2AP1

Column: ADVS-12-e07676-s001.xlsx-Table_S7-Unnamed_1
Genes (93): TLR6 SCAND1 MED13L PLSCR4 CDKL5 PFKFB4 LNX2 ZNF865 OGFR PDXP ANGPTL4 GPR146 LY6E HMGCL SLC6A8 SCN8A CHST14 RNF122 SIPA1L2 PLEKHM3 HILPDA ALDOC INSIG2 APLN MNX1 EFNA3 SPEN EGLN3 CIPC RNF187 ENO2 ADM CLOCK AMMECR1 CDH5 PIK3R3 FRYL TMEM45A SACS ARLN IGFBP3 KLHL35 ORAI3 VEGFA PPFIA4 RGS19 FAM162A LOX ANKRD33B LMTK2 SLC2A1 SNX25 USF3 NDRG1 TMEM141 SYNE1 BNIP3L SFXN3 CHIC1 EIF5A NXPH4 C21orf91 H2BC5 ANKZF1 MXI1 TMEM107 INAFM2 DPCD ADAT3 PPP1R12A PDGFB FBXW9 HIPK2 SPRY1 SPAG4 IFT27 BNIP3 FAT1 AHNAK ATG2B MINAR1 RCOR2 ZFP30 EIF4G2 MED11 NOG CDK18 PPP1R3E MTOR CA9 COXFA4L2 DOK3 JOSD2
